Paper: PMC7726267
Source: Rummagene, which extracts columns of genes from supplementary tables. Genes are given as human symbols even where the study used another organism, and not in the table's order.

Column: Table_2.xlsx-TCGA-Unnamed_0
Caption: ≤−4, P <0.05 were identified as differentially expressed ( Figure 1A left panel and **Supplementary Table S2**)  210 mRNA were identified as differentially expressed genes form the TCGA lung adenocarcinoma database (logFC >4 or logFC <−4, P <0.05)  Click here for additional data file
Genes (155): SH3GL2, AGER, WNT3A, OTC, SYT12, COL10A1, HTR3A, CD5L, RSPO2, CYP24A1, GRIA1, CYP1A2, KRT16, DMBX1, LGI3, GDF10, CIMIP1, CRABP2, HBB, CPB2, OVCH2, MS4A15, PCARE, PTPRH, CTXND1, RXFP2, SEC14L3, ACADL, TRHDE, CHRM2, TNR, RETN, B3GNT3, TERT, FEZF1, HBA2, SPINK1, TMPRSS11E, PEBP4, SLCO1A2, HHIP, PLA2G1B, NOS1, KRT4, ZYG11A, CACNA1S, CLDN18, CA9, CLIC5, SLC24A2, WNT7A, SGCG, ANGPT4, BTNL9, COL11A1, SCGB1A1, HBA1, NCKAP5, SFTPA2, DLL3, RS1, CNTN6, B3GNT6, SFTPC, SLC6A4, FABP4, F11, FCN3, SERTM1, INMT, SOSTDC1, MMP13, SLC27A6, STXBP6, GPIHBP1, PRAME, AGBL1, GPM6A, KCNA4, SPP1, PTPRQ, FGF10, KISS1R, ODAM, ADRA1A, FREM3, PCDH15, MCEMP1, CSF3, PITX1, TNNC1, TMEM100, CD300LG, CAV1, ONECUT1, C10orf67, ABCA12, SFRP5, ANXA8, HTR3C, TMPRSS4, PI16, FAM107A, ANKRD1, CLEC3B, GREM1, GPA33, CST1, AGTR2, C1orf87, ADCY8, MYOC, SFTPA1, CHRNA2, MMP1, ATP10B, C8B, MAPK4, PPP1R14D, GKN2, C11orf86, PAEP, ITLN1, RBP2, CHRM1, ANGPTL7, BARX1, PITX2, OVCH1, VEGFD, ADRB1, ECRG4, AQP4, FOLR3, SH3GL3, UPK3B, CA4, CYP4B1, ANXA8L1, WIF1, TUBB3, SACK1A, MMP11, GPD1, ITLN2, MYEOV, SCUBE1, EDN3, CLEC4M, ADH1B, RSPO1, IHH, TRPM8, RTKN2, ADAMTS8

Column: Table_3.xlsx-GSE19804-genesymbol
Caption: or logFC ≤−2, P <0.05 were differentially expressed ( Figure 1A middle panel and **Supplementary Table S3**)  204 mRNA were identified as differentially expressed genes form a GEO dataset (GSE19804) (logFC >2 or logFC <−2, P <0.05)  Click here for additional data file
Genes (198): UPK3B, LPL, SCGB1A1, EDNRB, ZNF385B, MRC1, ADRB2, AOC1, JAM2, KCNK3, LYVE1, LGSN, TCEAL2, NMU, DLGAP5, FGB, MELK, C16orf89, MAGEA6, FHL1, CA4, PTX3, SERTM1, PBK, GINS1, TFF1, HHIP, FAM107A, ENTREP1, HMMR, NDNF, ANKRD29, C4BPA, EMCN, ALKAL2, GPM6A, MYZAP, ANXA3, CP, PAEP, COL11A1, PGC, SPP1, GPX3, TNNC1, MCEMP1, CDC20, SPINK1, ADAMTS1, SGCG, CRABP2, LRRC36, PRC1, TRIP13, OGN, SACK1A, CEP55, PEBP4, TSPAN7, CPA3, MAMDC2, S100A12, AGTR1, FBLN5, ACKR4, PCP4, KIF20A, UBE2T, CYP4B1, VIPR1, SCG5, TPPP3, NUSAP1, COL10A1, BUB1B, CACNA2D2, CDKN3, S1PR1, KLF4, PCOLCE2, TPX2, IGSF10, AOC3, LRRK2, DNAJC12, CLDN10, MMP9, INMT, SOSTDC1, WIF1, WFDC1, TMEM100, GPM6B, CHRDL1, UHRF1, SULF1, MMP1, ANLN, TENT5B, PPP1R14A, KIF11, FMO2, ADH1B, VGLL3, ZWINT, HLF, SELE, THBD, SLC6A4, TTK, ABCA3, MME, FOXM1, SFTPD, BCHE, CXCL3, ADAMTS8, FOSB, CTHRC1, RAMP3, CFD, CDH5, LAMP3, NCKAP5, MMP12, CPB2, SOX7, DSP, NUF2, GDF10, ADAMDEC1, GKN2, ADIRF, ECRG4, TCF21, CAVIN2, GCNT3, CAV1, FCN3, MT1M, ADGRD1, SCN7A, GJB2, MARCO, TYRP1, KIF4A, HS6ST2, S100P, ITIH5, ACADL, TGFBR3, PPBP, RRM2, KANK3, GREM1, GPIHBP1, CXCL13, FOXF1, FIBIN, CPS1, TMPRSS4, FDCSP, UBE2C, TCN1, CCNB1, HPGD, PLA2G1B, RETN, ZBTB16, STX11, MDK, THBS2, OLR1, COL6A6, AQP4, FABP4, SCGB3A2, NDC80, CLDN18, CCL2, GHR, SEMA3G, SOX17, CALCRL, SFTPC, SUSD2, LRRN3, SCN4B, IL6, HMGB3, AGER, FGL1, HJURP, TOP2A, SLIT2, FNDC1, HSD17B6, MFAP4
